Paper: PMC4264573
Gene lists read by software from the paper's tables and supplementary files (Rummagene). Names were converted to human gene symbols, whatever the organism studied; row order is not kept.

Column: v1.xml-Table_1-Gene
Genes (8): MSH6 EBF1 VPREB1 IKZF1 PAX5 TBL1XR1 BTG1 NR3C1
